Paper: PMC3960355
Source: Rummagene, which extracts columns of genes from supplementary tables. Genes are given as human symbols even where the study used another organism, and not in the table's order.

Column: v1.xml-Table_1-Unnamed_0
Genes (13): ALG6, CRELD2, CYP1A1, DNAJB11, ELOVL4, GCLM, HMOX1, HYOU1, ME1, NQO1, PARP1, SLC7A11, TMX4
